Paper: PMC9672303
Source: Rummagene, which extracts columns of genes from supplementary tables. Genes are given as human symbols even where the study used another organism, and not in the table's order.

Column: 41467_2022_33944_MOESM9_ESM.xlsx-Supp_Table_6-gene
Caption: Supplementary Data 6
Genes (700): AP4M1, ATP10B, ATP2C1, EXOSC5, CD47, CDC16, CPQ, AEN, POLR1C, PLEKHF2, CLIC3, FBLN2, PGLYRP2, GMPR, TXLNB, BBC3, EXOSC3, FBXO6, XAF1, E2F5, LARP1, DCPS, DRC9, MAPKAPK2, CSGALNACT1, PUS3, TCAF1, FUNDC2, RNF207, JADE2, BMI1, TGFBR3L, PACS1, SIX5, BCL11A, TRIM56, PRKAR2A, WWOX, RASA1, BTN2A2, PPBP, SSBP2, C16orf54, ZMAT3, NAGA, SPATS2L, ERLEC1, LSAMP, TCEA3, ALG2, TMEM126B, KLHL20, TMEM203, S100A8, BMPR2, MNT, SERPINB9, ZMAT1, MORC1, MAP7D3, PML, IGFBP6, ABHD17A, PRKD2, MCM7, CFD, TTF1, STING1, POU2F2, MINDY2, ESRRG, ST3GAL1, KANK1, SMARCA2, SLCO5A1, PTTG1, EVL, STIM1, PRRC2B, ATF7IP2, ST3GAL6, TBL1X, DUSP2, EXOG, ABCG2, PHLPP2, RORA, TUBG1, KCNMA1, RPS19, CPSF4, RB1, DHCR7, IGLL1, CHTOP, NOPCHAP1, SECISBP2, H2BC15, LBR, RGS10, MKX, TXNIP, TNS3, HERC5, MAPK6, GALT, NME6, NRAS, ZDHHC3, TRIM28, CD52, NT5DC2, TIMM8A, UGT8, THEMIS2, ZDHHC9, EDNRB, NUDT16, CA11, SMIM1, DPF2, SCN9A, DAPL1, UBL4A, RALY, SHISAL2A, FBXO2, RAB35, RARS2, WDR74, USF2, MLLT6, COQ2, MYBL2, GGPS1, TTC38, PIM3, UNK, RTL8A, IQGAP2, RPP25, CCND1, SLC43A2, HLA-DQA1, HIGD2A, UCK2, ARHGEF2, MTHFD2L, AEBP1, RINL, RIOK3, VAV1, SRPK2, IFI27L2, HLA-DMA, FASTKD4, IFI27, HIPK2, MYO1G, RPUSD2, POLR1G, RPUSD4, FAM133A, NEB, HBA1, TYROBP, BRCA2, STX17, LYZ, UBL3, SMTN, CERS4, LIMD2, MED27, CALCOCO1, ZNF276, DHRS9, CTDNEP1, KRT18, STOM, CXXC4, ZNF576, MECP2, PMEPA1, WNT10A, LAPTM4B, SNX27, PARM1, DMAC1, GADD45A, HSH2D, SEC24A, STK4, RPLP2, SLC39A8, TIMM10, RTN4, STXBP3, CSF2RB, COX20, LSR, UBE2S, CHCHD4, IFT52, MFAP3L, FCRLB, ATP8B2, HERPUD1, EID1, TRNT1, ANKRD49, STK17B, ZNF609, CPNE5, ICAM4, UTP3, NEU3, AGPAT2, SYT1, MTG1, MRPL41, UBE2D4, SPATA24, CMSS1, DDX56, DNPH1, MSRB2, MAPK14, RPP25L, AGTRAP, MTHFD1, CD99L2, HAGHL, PCYT2, YAE1, TNFSF10, FCN1, NFATC3, SPEF2, GATAD1, IFNGR1, CDC42SE2, SPART, STARD5, HLA-DRB1, DPYD, ATP5F1D, RCN2, PTPN1, ACADVL, RASD1, SLC41A2, ABI2, FADD, FAM219B, GPCPD1, CCNB1IP1, TPST2, RNPEP, CDKN2C, IFI27L1, RRP9, RDH14, SETDB2, FGL2, LDLRAD4, DPP3, HLA-DQB1, MYEOV, CCDC85B, ELF1, ABCF2, SESN1, NUDCD3, SORBS2, DMAC2, HLA-DPA1, LLGL2, TZMP1, RGP1, NCF4, TRADD, VPREB3, IDUA, H3-3B, TMEM150A, PIGM, HCST, H2AC6, HSPB1, UTP14A, RNF11, TMSB4X, RNASE6, SURF2, RPS17, LEO1, RHOBTB3, CCDC51, RRP36, GLIPR1, TMEM52B, PSAT1, STX11, TMEM140, NOP14, SPTSSA, BBX, VCPKMT, HSPA9, IMMP2L, SCAMP5, RAB30, LYSMD2, SLC25A37, DPH2, CYB561A3, EEF1AKMT2, CDIP1, S100A12, PURA, SLC27A5, ABCB9, SYK, RPL36A, CD81, CLDN3, LAMC1, NUDT8, PSMB4, GPATCH11, ANP32B, CD200, RBFOX2, PPP1R14B, IGF2R, PUS1, ECI1, SRFBP1, PKHD1L1, FBXO22, MAP3K8, CEP97, KNOP1, HLTF, IBTK, PCGF3, SUPT20H, RGCC, UQCC5, SH3BP5, ARMC10, MGST3, UBA52, THAP12, TAF10, TMEM245, DEXI, KLHL5, ARL6IP1, SGK1, TUBA1A, ARPC5L, CD99, RABL6, TMEM156, KDM5D, NBEA, CD68, CTCF, NPC2, CTSW, XPO1, CDC25B, IMP3, SAMD12, PDCD7, TRMT13, FANCF, PRSS21, RRP15, SLC9D1, IGF1, FCER1G, NLGN4X, CALHM6, TSEN2, HVCN1, ITGB2, ENDOG, GLIPR2, KIAA0513, PLIN2, PIK3CG, ACADM, ARSA, TMEM168, MICU2, MIF4GD, DUSP6, ZNF557, HEBP2, CST6, ZDHHC21, SURF6, ANKRD26, SATB1, LIPT1, APOBEC3C, H1-0, PTCH2, TOMM5, SMC6, CASP1, CLEC2D, MCC, DNAJA3, SELENOP, ETV5, PCK2, CEP152, KRI1, LENG1, SLC17A9, PLAUR, FAM174C, MED21, ATF2, TRMT6, SMCHD1, DTD1, NUS1, PIM1, TMEM8B, IFT27, COTL1, POLG, SPON2, DST, ARMCX2, CHMP6, TNFRSF18, ACAT2, G3BP1, PRKCA, ZYG11B, CCR10, COL9A2, C15orf61, H1-4, CIP2A, TCN2, RPL35, COMMD3, APOBEC3G, PHF23, PLOD1, FPGS, GART, TNFRSF4, SNURF, PREB, MBNL2, TFDP2, PASK, NINJ2, SLC35F5, RAMP2, GTSF1, NPEPL1, MAPDA, EFHC1, PDZRN4, PLA2G2D, SIGMAR1, TNFAIP3, A1BG, VDR, NIPSNAP3A, GOLGA5, BDH1, ITGA6, LGMN, UBE2QL1, CNTN1, SLC46A3, PTPN22, AKAP12, ZBTB10, FAM162A, SLC16A7, TP53, ANKRD10, CSGALNACT2, PLSCR1, SLC41A3, CLDN14, SIPA1L3, SCNN1B, COPRS, COG3, PM20D2, NAAA, CD19, RNASEH2A, DORIP1, KLF10, LRRCC1, CHMP5, TEX30, SEC16A, MTF1, RRAGD, MRPL17, PARP9, PARVG, TUBB4B, DOCK10, RESF1, B4GAT1, EIF2B5, TRIP6, BTD, ZNF296, LST1, FEM1A, HNRNPU, CES2, ADGRG5, TUT1, NXPE3, ATP23, KAT2A, ZNF397, CTBS, CEP164, PAK1, WIPF2, MIDN, CTSH, DOLK, NCBP2AS2, SERGEF, C2orf76, CKS2, RNF187, STXBP6, TMEM42, ENTPD1, POMC, AMDHD2, CD27, FHIP1B, MGLL, PPP1R14A, JSRP1, RUNX3, MTFP1, GMPPB, MGST2, TOP6BL, RPL7A, CEP128, CNTN5, CHERP, RUNX1, MIX23, PAN3, CELF1, SRRD, SAT1, S100A4, GATC, PDK1, NR2C2AP, TMEM52, GLA, ATAD3C, SNX9, GDI1, RBMX2, IPO9, CRIP1, CADPS2, IFIT1, HEY2, ESCO1, RNF149, AKAP17A, CCDC85A, OSBPL3, CSTF3, BNIP3, NOP16, CCDC167, PAGR1, DKK1, NELFB, NDUFA8, GRSF1, ODAD3, OAS2, COL9A3, RANBP3, LGALS3, ZFAT, C12orf75, ASB3, CCDC186, ACO1, MANEA, BCL10, RILP, GBA2, FKBP1A, S100A9, UFM1, NR3C1, CNKSR1, TMC6, PUM3, SLC39A4, HELZ2, CIMAP1B, BOP1, ZNF827, KLHDC7B, ST3GAL5, CHORDC1, SLC50A1, PLAA, HNRNPAB, WDR82, CD79A, AIF1, TUBB, TIPIN, PODXL2, ACY3, ZNF358, RCN3, MAPK13, KIAA1217, ZBTB4, SGF29, ANKRD44, POLR2J3, H2AC8, C12orf43, RAP1A, MXI1, MMP24OS, ATXN7, ANKRD37, COBLL1, HIF1A, SLC2A4RG, ARFGAP3, PTPRC, MAP3K5, RGS13, NSDHL, MTHFS, MLLT3, ITGB1, PLTP, TP53RK, P4HA1, HMG20A, RBMS1, MT1F, COA4, DNAJC1, CLTB, MAT2A, B4GALT1, ZNF280D, NUMA1, LRRN1, KDELR2, TMEM107, HMGXB4, RIPK2, PRDM5, ARHGEF9, MARK2, ABHD8, SCYL2, TAS1R3, TK2, HLA-DPB1, CCNQ, HMGN5, EPHX2, CD9, MRPL32, LAMP3, WIZ, INTS6, CHPF

Column: 41467_2022_33944_MOESM10_ESM.xlsx-Supp_Table_7-gene
Caption: Supplementary Data 7
Genes (1640): TECR, PTP4A3, CAMLG, NANS, CSF2RB, RABAC1, MAN2A1, NDUFAF6, CHCHD7, DCTN3, NFKBIA, CALM2, CFL1, SLC39A7, ISOC2, CLTA, SSR2, DERL3, MT-CYB, DNAJC3, TIMM10, ETV3, SULF2, ORMDL1, CADPS2, DDX3X, ETV5, TXNDC15, MYEOV, PNOC, SEC62, NCBP2, UQCRB, ATP5ME, HMGA1, ATP5F1B, MRPS14, COX17, TOMM7, PFDN2, NUCB2, THOC7, NDUFS8, COX5B, GSTK1, PSMG2, SCFD1, LAMTOR2, ATP1B3, H2AC20, NDUFB6, CD27, TAF1D, BTF3L4, COPA, B2M, MTHFD2L, RHOF, VIM, TAF7, CASP4, CD47, PPP1R15B, VKORC1, MRPL54, RAD23B, MYBL1, SLC25A6, DDAH2, SLAMF1, MINDY2, SOWAHC, AJAP1, ADIPOR1, NCF1, DNAJC4, TOP6BL, CD44, ATP10B, ATP6V1G1, PIM2, ALDOA, HERPUD1, PRPS1, EIF4G1, CD69, FDX1, NR3C1, RPLP1, KIF19, KLF6, COX5A, BUD31, AKR1A1, FAM13A, TCEAL4, TIPARP, SRSF2, TEX264, COX7A2, CERCAM, ANXA11, CHCHD2, RPS15, CTSA, FTL, PDIA6, CD59, IFITM1, NDUFA7, VPS29, RPL37, EI24, ELOF1, SCNN1B, SLC38A2, SURF1, HYOU1, SNRPN, TRPM4, ACP5, TCEAL8, SELENOS, ARHGDIB, ITGA8, TMEM179B, CA11, NDUFB9, TAP1, EMC3, TOR1AIP2, SAP18, ISG20, AP1S2, EGR1, RPL29, GMPPB, INSR, ID2, CDV3, LARS1, PSAT1, RASA2, BTBD3, CTSS, ARPC4, GOLM2, SFT2D1, RPL18A, CCL3, MYL6, PRRC2C, RCSD1, GNL3, DNAJC7, ADAR, ARLN, MSLN, SQSTM1, METTL9, ARL6IP5, DCPS, UBXN4, PSMA1, UFD1, FCRL5, CELF2, G3BP1, USP8, KDELR2, TMED2, IRF1, TUFM, CIRBP, DNAJA1, HNRNPF, SRSF4, SLC25A3, ADD3, SEC13, SEC31A, ACAP1, TPM4, UBE3A, CCDC181, ENSA, BTLA, CCDC85B, ZNF581, C2, MFAP3L, UBQLN1, MPLKIP, AGA, GPATCH4, ZC3HAV1, LDHB, UBE2I, EIF4B, TMEM59, SHISA5, ALDH2, TMEM9B, SINHCAF, PTPRC, ZDHHC3, NSA2, EIF3G, NUDT22, EEF1A1, STAT3, PSMB8, CALM3, CALM1, OAZ2, RPL32, CYTH4, TRABD2A, PFN1, PIAS1, NCKAP1L, CDK2AP2, S1PR4, ATP5PD, ARSA, KDELR1, CCNG1, APOBEC3C, SON, GPX4, GTF2I, TRMT10C, ANAPC11, BTG1, N4BP2L2, SS18L2, RPS13, C5orf24, EMC7, CIRSR, ERP44, PDIA3, RPL19, BCL2, IQGAP2, HLA-DMA, TMEM141, PARM1, RPS12, CD55, GUK1, UNK, CHMP5, MT-ND2, RASGRP1, FBXO22, AHCY, MAF1, MRPS31, TMEM107, CCT3, SF3B5, COX4I1, TLE5, KANK1, THEMIS2, ANP32A, NDUFA1, TAGAP, OST4, DNM2, PELI1, FICD, KLHDC2, RGS1, UBE2H, H3-3A, CYBB, NACA2, GINM1, NDUFS6, PREB, MSL3, HAX1, MRPL32, HSP90B1, MEF2C, EEF2, VDAC3, PEX39, CCT7, RPS4X, ITM2B, C12orf75, EIF3D, RPS6, IQGAP1, SNRPB, SMARCA2, NDUFA5, SERP1, CIBAR2, TMEM50B, RND3, ZFP36L1, SYTL1, TRAM1, GTF3A, PCGF5, LAMP5, MYDGF, GRHPR, EAPP, RPN1, PMVK, COPS9, OAS1, KTN1, MICOS13, MIF, FAU, MECP2, S100A6, HLA-DQA1, TSC22D3, RER1, FKBP8, CUTA, ARL6IP4, ATP5PF, SIX5, ITGA4, MORF4L1, ISL2, ARID5B, HMGN1, CSTB, TNFAIP3, HSPE1, FOSB, SLC25A4, NDRG1, ALKBH7, KDELR3, DDX17, PCF11, GUSB, NME1, AIMP1, CDC42SE1, ARPP19, PSMB7, SLC17A9, SRGN, MARCKSL1, NDUFS4, RPL22L1, TPST2, CYCS, TMEM176B, SLC38A10, EIF3H, PSMD4, IPO7, FAM133B, CKS2, PSMB4, TMEM147, BAD, BEX5, GNG5, SELENOK, PARP14, APRT, TXN, COA3, CHCHD1, PRCP, TMED10, KGD4, CMTM7, RPS21, NDUFV1, PLAAT3, BASP1, COMMD6, AHNAK, RAB13, ETFRF1, CPQ, BCL2L11, ANXA5, CCNI, RBM3, PSMD8, IFNGR2, ARFGAP3, NDUFAF2, LSAMP, CTSZ, RALY, PCSK7, UBA52, SCAMP5, SNU13, RAN, TMEM45A, NOL4, PRDX1, ATP5F1D, NDUFAF4, TRA2A, HDLBP, EEF1B2, MT-ND5, FAM174C, HIPK2, TNFRSF17, MIXL1, ZNG1E, POLR2J, TMEM208, POLR2J3, MX1, NOP10, RPS14, TOR3A, TAPBP, RPL10A, SEC23B, TOP1, PARP15, CFL2, SEMA4A, RTRAF, ZNF302, CD9, ZFAND1, HSPA9, UGCG, LSM10, ITGB1, TPT1, CCT4, NOVA1, HLA-DRB1, DDX5, CD38, NR4A2, JTB, FUNDC2, NFATC3, IFI27L1, SSB, RAB2A, UBL7, FLOT1, XBP1, ARL4C, H2AZ1, BRD4, UQCR11, FBP1, PRDM1, MFF, CIAO2A, HLA-A, PSMF1, RBM39, RSL24D1, RTF2, NDUFAB1, STAG2, IFI16, TRAF3IP3, TM2D3, MT-CO2, TMEM14C, IFRD1, P4HB, VCP, MT-ND3, FOS, TSPAN3, OLA1, USE1, MESD, HEXIM1, UQCR10, FAM120A, JSRP1, XRCC4, ASAH1, NPC2, PECAM1, PSMC3, MTDH, CD4, IFI6, RPL27, BTF3, BANF1, ST3GAL6, EDF1, PYCARD, RPL30, ATF4, NDUFA6, GDI1, S100A4, PPP1R2, THYN1, CALU, CNTN1, S100A11, PMAIP1, TMSB4X, CD99, ATP8B2, HMGB1, ATF5, RPL28, SOD1, PERP, PRDX4, THOC2, TMBIM4, RPP21, MRPL20, NTHL1, CSRNP1, HSP90AB1, MRPL51, POMC, TOMM5, DAD1, AIM2, CCT8, NUDT12, IER3IP1, CCDC88A, SRM, ISCA1, PLD3, PCDH9, RPS8, NDUFAF8, MKX, SRP72, TCF25, TSPAN13, NUCLEOLIN, IL6R, SLC50A1, TCP1, RPL39, KLF13, SAT1, UBE2E3, MIA3, NDUFS7, TXN2, ECI2, ATP5MC1, MPHOSPH8, TCEA1, TXNRD1, RPL10, TLE1, GTF2A2, RUVBL2, RHOQ, PDCD5, VPS37B, HNRNPUL1, SECISBP2, PLAC8, RPLP2, TCEAL9, MDM4, STOM, ZNRF3, EEF1G, UBC, PSMD2, ARL6IP1, CCNDBP1, SNX5, FHL1, C14orf119, LDHA, TRMT112, EIF3K, TRAPPC1, CLNS1A, DNPH1, RPS4Y1, AHSA1, C15orf61, HNRNPDL, OCIAD1, FAABTP, ARHGEF2, VPS51, BRD2, NDUFAF3, RPS18, HLA-E, DUSP22, ITM2C, ECSIT, EIF3E, ZC3H11A, DUSP6, STK17A, ICAM3, PSMC6, SQOR, RPL13A, PAM, CD200, KCNK6, SNAP47, HNRNPA3, GPAA1, DESI1, HGF, MSI2, LMAN1, NPM1, CLK3, VAMP2, PPP6C, RACK1, LPAR6, NDUFC1, CBX3, TICAM1, SBF2, CCDC85A, LTAP1, PPA2, TRADD, LAMTOR5, SOCS3, UXT, RPL7, GADD45B, TBCA, RMDN3, GYG1, TBXAS1, CTHRC1, NEDD9, TPM3, LETMD1, NUDT21, YWHAZ, MPPED2, CNN2, HLA-DRB5, ARMCX3, NDUFB8, EAF2, LGMN, SLIRP, SNRPD2, MLLT3, DNAJC10, HLA-F, MRPL3, TMEM243, SRGAP2, RPS9, POLR2K, TOMM22, PSMD11, NOP58, IMPDH2, TNFRSF14, CD1D, SPG21, RB1, MRPS27, PLPP2, TARS3, NOP53, ANXA7, STOML2, CNTN5, CAPN2, PSMA3, ANKRD37, DHRS7, JUN, TERF2IP, RPL21, PARP9, PDLIM1, CIP2A, GSTP1, LRP10, LGALS3, UBE2L6, OSTC, PRR15, APOBEC3G, RPS28, RBM33, CD48, FUS, LAPTM5, CARMIL1, C12orf57, ATP5MC3, OXA1L, KRTCAP3, SRRM2, CLPP, TBC1D9, H3-3B, CDH2, KRT10, IRF9, UBXN1, RFLNB, WDR74, UCHL1, HINT1, FUCA2, FCRLA, C9orf78, TMEM156, EDNRB, THG1L, NDUFB4, HSD17B8, HNRNPA2B1, CST6, B4GALT3, SLC25A26, RPL4, ADGRE5, ESRRA, UBE2E2, HM13, ST13, JAGN1, GLMP, IL2RG, SYCE1L, TAX1BP1, RPL17, SDF2L1, COX8A, CLPTM1L, LENG1, TSTD1, USF2, SF1, RBM5, AK3, DAPK1, SLC25A36, SPAG4, AKAP17A, AIG1, CERS2, HEBP2, MGAT4C, NOL7, RASSF6, NFKBIZ, RPL31, RNF114, CD40, C19orf53, CISD2, CALCOCO1, COX14, CLEC11A, MTHFD2, H1-2, SUMO1, TNFAIP8, RPL23A, RPL24, TCN2, TMBIM6, RPL34, CSNK1G3, SETX, ZNF428, PSMG4, IER2, AKAP19, ULK3, CHLSN, ARF6, SLU7, ELF1, SLTM, CRTAP, MRPS2, CAV1, TNFRSF13B, LSR, UBE2J1, C19orf81, RPL15, CTNNB1, UQCRFS1, CLIC2, ERV3-1, RPS27, FBL, RPS17, BIRC3, MANF, HOMER3, SLC38A5, LAMTOR4, MAGT1, MTPN, GLIPR1, AKR1B1, HLA-DPA1, SATB1, PIM3, CLIC1, C11orf71, POLR2L, EEF1D, PRCC, CRIP1, SCYL2, CAMTA1, DNAJB11, JCHAIN, PKHD1L1, SRSF5, NDUFB3, NDUFB7, OCIAD2, GAS6, MYCBP2, PAXX, SPCS3, LGALS1, ERGIC1, SELENOH, MDK, RPL18, RHOA, SLCO3A1, HNRNPA1, OAZ1, PCSK1N, GLRX, EIF5A, DERL2, GPSM3, P4HTM, DUT, SAMD9L, RAC2, H2BC5, SND1, NR1H2, ATP6V0E1, RPSA, IGLL1, GOLPH3, AP5M1, CD19, PPP2R5C, RPL12, PYURF, SEC11A, DYNC1LI2, NDUFA3, ENTPD1, UFM1, GRB2, GNG11, CDC37L1, ADI1, PSMC5, NELFE, RPL27A, TMEM258, RCN2, RIC3, ZNF275, MPG, TKT, QPCT, RPL35, MRPL11, SIT1, BHLHE41, SRP19, EIF4A2, RPL35A, GTF3C6, HLA-B, H2AC6, BBLN, LMO4, DEPP1, NDUFB1, CRBN, RPL36A, RRBP1, SNRPE, TADA3, ST6GAL1, HSPB1, TSEN15, DDX24, PRKAR1A, PNP, EIF5B, ZDHHC12, RBBP4, LY6E, UBB, ATP5MG, JUNB, REEP5, TMSB10, STRAP, FGFR3, BRK1, ZNF791, ZBTB38, SPINT1, DAP3, DMAC1, SUMF2, MTG1, NDUFA12, FCGR2B, RANBP1, GABPB1, EIF3L, SYVN1, PRKCB, CD180, LRRC59, FRZB, UCP2, STK4, ATP5F1E, TBCEL, HNRNPC, H2BC21, FLI1, MOB1A, CD79B, PRSS21, MBNL2, UBE2D2, TXNDC11, TIMM17A, U2SURP, LYPD6B, SRP14, ATP5PO, NSD1, TIMP1, ARL5A, POLR2F, ACADVL, C1QBP, MORF4L2, RPL23, RGS13, AZIN1, PCNP, SH3KBP1, PNRC1, TMA7, RAB11A, CCDC144A, BRSK1, SLC39A8, ZNG1A, SERPINB1, PDK1, HERC2, DDOST, RTF1, BTG3, SERTAD2, SVIP, RNASEH2C, MPC2, COX7C, SERPINE2, A1BG, PSMA2, SMIM30, STT3B, RPS27A, CCND1, HSPA8, IDNK, APOL3, RPL5, NEDD8, CCNC, EML4, MAN1B1, VPS28, ARPC5, RAB30, CPNE5, RPL7A, ARHGEF37, SEC14L1, RPS2, MCTP2, PSMB9, LMTK3, PPP1R15A, HSH2D, PNISR, PSMB6, HSPA5, SDHD, TUBA1B, ACTG1, ENO1, RPS3A, PPP1R10, GPRC5D, LGALS3BP, ATOSA, CCNL1, NEIL1, TMEM214, PSAP, BMI1, ATP5MJ, KIAA0040, TRABD, MGST3, PSMB3, PTPRG, RNASE6, TTC14, SCPEP1, PAPOLA, DPEP1, TINF2, RHEB, PSMD14, ELL2, LAG3, DST, RAB1A, UQCRH, DHRS9, NCAM1, PRELID3B, MRPL40, HLA-C, BET1L, TMCO1, COX6C, ARF4, HNRNPU, DTWD1, SMDT1, MRPL52, ABT1, PDIA4, PGK1, ALG3, ANKRD12, NDUFB2, TRIR, SPCS1, NR4A1, BTD, TXNIP, HMGN3, MT-CO1, MYL12B, ZFAND6, WDR33, CHCHD10, EVI2B, DERL1, RBMX, ATP6AP1, TFG, BBC3, POU2F2, ATP5PB, OS9, ATP5MF, DUSP1, H2AJ, LSM4, DPM1, ADSS2, ARPC1A, SRSF7, ALOX5, REXO2, ZCCHC7, PSMA4, CALR, HCST, SMIM26, VDAC2, LILRB4, RUNX1, RAB11FIP1, CHMP4A, PTTG1IP, SCARB2, EMP3, ARPC5L, HCFC1R1, SDR42E2, PSME2, KLF3, PLGRKT, DEFB1, SPATS2, CDC73, LYPLAL1, ALG2, RTL8A, CCDC107, ERH, HNRNPR, KLHL6, RPL14, EIF1, GORASP2, H4C3, EMD, RNH1, CTSH, USO1, COMMD3, MRPS34, RBBP6, CDC42SE2, CHID1, DPM3, XPO1, CNIH1, SPART, IL5RA, RPS19, ARF1, PHACTR1, DARS1, SMIM10L1, SLC25A5, HARS1, MT-ND4, SUB1, GLB1, HCLS1, ZNF106, PCBD1, ZFP36L2, SRSF1, PLP2, DUSP5, UFC1, MGAT2, BAZ2B, NEB, RAB7A, CLEC2B, RNF181, HSP90AA1, TMEM205, LY9, CD53, CYC1, PTPN6, HEXB, ERLEC1, VPREB3, GPR160, SNRPG, S100A10, HDAC9, NSD2, DNAJC15, HLA-DRA, ABHD14A, IRF7, CD52, ARL1, PA2G4, H2BC12, ADAM19, DHPS, SELENOT, PPA1, IFNGR1, LUC7L3, IL6ST, PSMB5, MAN1A1, STING1, IMMP2L, CD79A, COBLL1, HTATSF1, CD46, IDS, ARHGAP15, RAB31, SSR4, RORA, BCAP31, EMC6, SSR1, EIF3M, RPS10, RALGPS2, TXNL1, TRNT1, CHPF, USP3, UGP2, USP48, UAP1, LMF2, PTGES3, GNL2, LMNA, NDE1, DRAP1, RPS5, GSTO1, MRPL34, MCRIP2, C2orf76, NAMPT, PGRMC2, P2RX1, PLPP5, ZNF593, BAG1, ARHGDIA, RPS11, ZMAT2, EID1, CD63, FKBP1A, MCTS1, VAMP5, TMC6, RPP25, ANKRD28, TAF9, UBE2D3, NBEAL1, TZMP1, SELENOM, LETM1, TMEM14B, PRKD2, BBX, RPL36, ATP6V0B, ATG3, LSP1, SET, SUMO3, DSTN, RTN4, HLA-DPB1, TRAT1, TNFRSF4, RPL8, KCNN3, SPINT2, ANP32B, DYNLL1, MCL1, APP, COPS2, RARS1, FCRLB, HAGH, MPST, CNBP, ZNF655, TMEM126A, IFT57, MZB1, EIF5, GADD45A, LACTB, ARGLU1, REX1BD, TNFRSF18, MAL, CRELD2, KMT2E, BMP4, PCOLCE2, NMRK1, CACYBP, LSM1, ST8SIA4, RPS23, CFAP68, GAPDH, EZR, CXXC5, BHLHE40, EIF1AX, NCBP2AS2, LY96, SYNGR2, LIMD2, PUS7L, NCOA3, TOMM20, EXOSC3, RABEP2, APEX1, RPL6, SSBP1, SMCHD1, ABHD2, PHB1, UQCC5, PRP4K, CDKN1A, SSPN, RGS2, SDC1, PLAAT4, YPEL5, NHLRC3, TMEM80, KLF10, MT-ATP6, RHOH, SLC22A17, SERBP1, TMEM14A, PTMA, DNAJC1, GTF2F2, LAX1, TUSC2, HIGD2A, BTG2, PPIA, RAD23A, SEL1L3, CDK4, COPZ1, MRPL55, MRPL50, UBE2G1, AREG, FXR1, TTC32, GLCCI1, PARP1, RPL3, BCAS4, DDX21, RBM8A, POMP, SELL, FXYD5, TM9SF2, GRN, EXOSC8, DEDD2, RPN2, SLC35B1, MAPK1IP1L, MPC1, ARHGAP4, DUSP4, TMEM230, RPS29, BEX4, ZDHHC24, EIF3J, ATF6, SNRPF, ACADM, ERAP2, PPIB, P2RX5, RPS3, DIRAS3, ARPC3, ANP32E, NDUFA8, DPP7, ZFAND5, CFLAR, PTRHD1, CAST, BSG, MYL12A, FYTTD1, EIF2A, ADPGK, PSME1, RNASET2, NDUFV2, POLR1D, PIGC, RSL1D1, ACBD3, PMPCB, PPP1CA, VDAC1, GMFG, SEC63, EIF3F, SLC1A5, PPP1CC, ODC1, NSFL1C, UBALD2, CPSF4, TUBB, SLC3A2, ZNF280D, EIF2AK4, RPS15A, MRPL2, SMOX, SEC61G, ALDH9A1, SEC11C, SLC39A10, IFI27L2, ALOX5AP, RPL26, PET100, RRAGD, SIRT2, RNF7, KLF2, MEI1, KRTCAP2, IGF1, ERGIC2, EMC10, COXFA4, H1-10, MRPL23, LSM5, TUBA4A, ATP5MC2, MRPS25, NUCKS1, EIF1AY, SYNGR1, CD74, SPN, DNAAF2, EDEM2, UQCC3, TMT1A, SCAPER, CITED2, SH3GLB1, TGOLN2, NAP1L1, SF3B1, FCGRT, MRPS33, DHX9, LCN8, ALG5, YBX1, LSM7, DDT, RBMS1, CD37, CPVL, ITGB7, ZFP36, GANAB, SNX17, ZNF706, NAAA, RPL36AL, MRPS21, ARPC2, SSNA1, RFXANK, HINT2, APH1A, EMC4, BZW1, MZT2B, RNF11, PRDX6, MYC, ADTRP, CXCR4, RAB27A, YWHAB, FCRL2, PPP4R2, RPL11, FKBP11, RAP2C, HSPD1, BTN3A2, EIF1B, SAR1B, SCN9A, EBNA1BP2, ABCB9, SEL1L, P4HA1, BACH1, FAM162A, PRDX2, GNAS, CCPG1, DENND3, CD320, ABHD14B, CLEC2D, CCND2, ZBTB20, NAXE, RPS27L, TMED3, ST6GALNAC4, ARID4B, FDPS, TMEM176A, NFE2L2, FBXO33, NUDCD2, CCDC69, HTATIP2, RNASEH2B, POP5, HNRNPH2, CST3, KLF4, SURF2, TSG101, LTB, RPP25L, GADD45GIP1, HLA-DOB, MT-ND1, GLUL, CORO1A, BSDC1, ANAPC16, CADM1, ITGB2, MRPL36, TSLIG1, RWDD1, TMEM52B, CCDC167, FNBP1, COX7A2L, TJP1, ANXA2R, PFDN5, MYG1, EFEMP1, AIP, PAIP2B, ILF2, METAP2, ZBP1, TMEM123, SNRPB2, RPS7, RPS16, ACAA1, EVI2A, RPL37A, BEX2, NME4, LIMS1, DDIT4, HNRNPAB, LTA4H, LRPAP1, CAPZA2, RPL9, TUBB4B, TAPBPL, ZNF90, DNAJB9, CHP1, RHOB, BST2, MT-CO3, UBE2E1, ICAM2, TCEA3, SARAF, DKK1, ACTB, NDUFB5, NIPA2, MRPL41, YIPF5, COX20, RPS19BP1, TMED9, RYBP, TCF4, VBP1, TENT5A, UBL5, MCC, ARID5A, IDH2, CHMP3, NAA10, CCDC32, GCSH, PNN
